Paper: PMC5715098 (part 4 of 5)
Gene lists read by software from the paper's tables and supplementary files (Rummagene). Names were converted to human gene symbols, whatever the organism studied; row order is not kept.

Column: 41467_2017_1193_MOESM8_ESM.xlsx-T2-T3-Unnamed_11
Caption: all the predicted logics during the three stages of the CM differentiation (Supplementary Data **5**)  Supplementary Data 5
Genes (57): NT5E, VAMP8, NPNT, PDLIM3, C7, GPC4, MAD2L2, KCNG3, ADGRG2, ARID3B, GPT2, PCDH18, SHMT2, PLK4, TENT5A, CA2, PTBP3, PHC1, PCOLCE2, OSBPL10, TAP1, NUSAP1, IL13RA1, VCAM1, SEMG1, SLC7A1, SOX13, INHBE, MSRA, DTNA, CDC50B, COL16A1, FAP, FASN, IL1B, TLCD1, GOT1, DNAJB9, CAVIN1, COL3A1, GPM6B, GPD1L, H4C8, CYB5R1, SOX17, HAS2, GPR160, LMTK3, MATK, EFHD1, TRIM71, KCND2, PTMA, CNIH4, PODXL, BOP1, GLDC

Column: 41467_2017_1193_MOESM8_ESM.xlsx-T2-T3-Unnamed_12
Caption: all the predicted logics during the three stages of the CM differentiation (Supplementary Data **5**)  Supplementary Data 5
Genes (54): LEFTY2, PNCK, SOX3, LMNB2, CHGA, SFRP1, CLDN3, GNPDA1, CDCA7, GLIPR1, IMPDH2, CDH1, TMEM51, FYCO1, IL1B, NFE2L3, RAB31, MPC1, CAD, GABRB3, HOXA5, RBM24, CUEDC1, SALL2, CTSC, ZNF721, TSPAN7, SPP1, MYOM1, CDH10, HTATIP2, NAT10, SLC11A2, IFITM1, RSPO2, JADE1, RRAGD, NKIRAS1, TNNI3, SDHD, A2M, CHST13, ADCY3, PKP2, POLR3G, CITED4, FREM2, MCM5, GUCA1A, SDHA, SLC15A3, HEY1, GAL, HLA-DOA

Column: 41467_2017_1193_MOESM8_ESM.xlsx-T2-T3-Unnamed_13
Caption: all the predicted logics during the three stages of the CM differentiation (Supplementary Data **5**)  Supplementary Data 5
Genes (49): MYH7B, ITPR3, NNAT, APOE, APRT, PPIC, CD9, ALDH18A1, CKMT1A, GPC4, CAD, TYRP1, DACT1, ITGA11, MGP, MATK, LMNB2, COX7B, TESC, TUBB2A, RIPOR1, ITGA10, TP53INP2, SCG3, MYOM2, SFRP1, RPRML, GPR176, SMPDL3B, TCF7L1, PLAAT1, MATCAP2, ARHGAP1, FJX1, TYRO3, PLPP7, GNG4, MYLK, FGF12, CKS2, POLR3G, KBTBD8, BIN1, ADM, GATAD2A, TOP2A, PCDH17, GNPDA1, COL9A2

Column: 41467_2017_1193_MOESM8_ESM.xlsx-T2-T3-Unnamed_14
Caption: all the predicted logics during the three stages of the CM differentiation (Supplementary Data **5**)  Supplementary Data 5
Genes (48): ADGRG2, LITAF, ATP6V1G2, HBEGF, RRAS, PTTG1, SST, KIF15, RRAS2, ZNF581, C6orf136, PMAIP1, GABRP, PROM1, HAPLN1, RELN, MAOA, KLF9, LIMS2, LRIG1, APRT, SYT11, HIC2, LGALS3BP, TNFRSF11B, SLC11A2, GOT1, TMEM97, CHST6, ACTN2, PPM1E, TSPAN7, ZBTB3, UGP2, COL4A5, MMP1, FOXA3, FAP, PEX11B, H1-2, KCNG3, PIF1, PGM2L1, ENO3, ARHGEF3, RIN2, APOC1, HSPA2

Column: 41467_2017_1193_MOESM8_ESM.xlsx-T2-T3-Unnamed_15
Caption: all the predicted logics during the three stages of the CM differentiation (Supplementary Data **5**)  Supplementary Data 5
Genes (46): TUFT1, COQ10A, PTBP3, TCAP, CDKN1A, PPFIA4, COL5A2, LPL, AHNAK, OTX2, ARHGEF19, IGFBP7, PLAT, CEBPZ, FSCN1, SYT13, RHBDL3, FYCO1, TNFRSF12A, PHACTR2, PRODH, ETV4, LCP1, NFIX, FGF2, SLMAP, PRKAG2, CKMT1B, TTYH1, RHOC, TERF1, SH3GL2, FKBP11, ABRACL, SLC25A4, CAP2, PTP4A3, CHD7, LUM, CAV1, RPS21, STING1, KLHL41, PGM2L1, FASN, LGALS1

Column: 41467_2017_1193_MOESM8_ESM.xlsx-T2-T3-Unnamed_16
Caption: all the predicted logics during the three stages of the CM differentiation (Supplementary Data **5**)  Supplementary Data 5
Genes (40): MGST3, MYL9, JADE1, SULF1, PDGFRB, FREM2, MARVELD3, SLC25A12, STC2, TWIST1, LYN, TP53INP2, VCAM1, HSPA1A, GRTP1, CNN1, DUSP16, PPM1E, SOX3, LACTB2, SIX4, ZNF721, PINK1, MGP, SNCA, CKS2, SELENOM, RANBP1, PROS1, H2AC6, GADD45A, DCP2, GTF2E1, TGM2, TMEM125, FST, GP1BB, RPL13A, MARCKSL1, DUSP6

Column: 41467_2017_1193_MOESM8_ESM.xlsx-T2-T3-Unnamed_17
Caption: all the predicted logics during the three stages of the CM differentiation (Supplementary Data **5**)  Supplementary Data 5
Genes (39): NNMT, TEX2, CDC20, COQ3, DSC2, PRRX1, CORO6, PLN, ENPP2, SLC39A14, OSBP2, ADCY3, VGF, TCF4, SLC7A5, OIP5, RRAS, FBLN2, MLIP, ARID5B, KLHL22, FNDC5, LRP8, HADHB, PLAU, PRSS8, NPM3, CDCA7L, DYRK4, AMHR2, CDCA5, RAC3, SYT11, H4C8, MAPK13, LGALS3, EGFL8, CSRP3, SPINT2

Column: 41467_2017_1193_MOESM8_ESM.xlsx-T2-T3-Unnamed_18
Caption: all the predicted logics during the three stages of the CM differentiation (Supplementary Data **5**)  Supplementary Data 5
Genes (38): CYB5R1, VIM, FZD4, ATP5MC1, NMRK2, LIN9, USP9X, IGFBP6, APOC1, PLS1, GYG1, FLRT3, RGMA, ACACB, MYO5C, PRRX2, CDKN1A, MYH7B, SLC44A1, SEMA6A, SYNPO2L, EMP1, ITGB3BP, KIT, CPVL, POPDC2, H2BC21, MGST2, AK1, GNA14, GTF2E1, FGF9, EPB41L5, ECHDC3, DHX33, PTPN13, RHOC, HAND2

Column: 41467_2017_1193_MOESM8_ESM.xlsx-T2-T3-Unnamed_19
Caption: all the predicted logics during the three stages of the CM differentiation (Supplementary Data **5**)  Supplementary Data 5
Genes (37): PDHA1, SYT4, SPINT2, MAP3K1, SINHCAF, LGALS1, CCNF, PLXDC2, CLIC5, FRMD5, ST3GAL6, MPC1, LIMS2, RCC2, ADISSP, RTN4IP1, NUP160, IQGAP2, IGFBP6, ARHGAP1, COL9A2, CRIP2, CTSV, PPFIA4, NOTCH1, PARP1, CITED4, PPARGC1A, MSX2, EPB41L3, COQ9, EIF1B, HOXB2, MT2A, PTMA, RGS17, GFOD1

Column: 41467_2017_1193_MOESM8_ESM.xlsx-T2-T3-Unnamed_20
Caption: all the predicted logics during the three stages of the CM differentiation (Supplementary Data **5**)  Supplementary Data 5
Genes (37): C5, DGLUCY, CAV2, GPRC5C, LIN28B, PLS1, STC2, PYGB, LIX1, DPYSL3, ARL6IP5, ANXA1, AMOT, NPPA, H3-3B, MYOZ2, RPS3, PLPP2, ITGA11, SLC35F2, MAPK13, EIF1B, HMGCR, CCL2, HEATR1, HSPB1, STC1, CDT1, MSRA, MOCOS, MTARC2, RRAS, ISL1, DDAH1, PON2, HSPA1A, ARID3A

Column: 41467_2017_1193_MOESM8_ESM.xlsx-T2-T3-Unnamed_21
Caption: all the predicted logics during the three stages of the CM differentiation (Supplementary Data **5**)  Supplementary Data 5
Genes (32): TIPARP, BCAT1, FOXA3, E2F5, SLC35F2, DNAJA4, MYH7B, RBP1, COQ10A, PTGR3, BUB1, GATAD2A, ALDOC, ECHDC2, HSPB8, HIGD2A, HAND2, MDH1, EML4, BIN1, ADPRHL1, HSPB3, CORIN, PDLIM7, PON2, GATA4, NPAS1, TTLL12, SYT6, RRS1, PTBP1, ASXL1

Column: 41467_2017_1193_MOESM8_ESM.xlsx-T2-T3-Unnamed_22
Caption: all the predicted logics during the three stages of the CM differentiation (Supplementary Data **5**)  Supplementary Data 5
Genes (33): CARD11, SMAD6, MSX1, C1orf94, ENO2, OAF, SNCA, MARCKSL1, TNFRSF11B, MFAP4, ALDOC, RBM38, PIPOX, HDAC1, CDC42EP5, CNFN, MACROH2A2, MYBPC3, ATP2B4, BMPR2, HMGCR, FST, FASN, ZNF148, POLR3GL, HLA-B, MCEE, ADA, PPP1R1A, ADPRHL1, EPM2AIP1, CBX6, CHST7

Column: 41467_2017_1193_MOESM8_ESM.xlsx-T2-T3-Unnamed_23
Caption: all the predicted logics during the three stages of the CM differentiation (Supplementary Data **5**)  Supplementary Data 5
Genes (29): PARP1, IL17D, LAMP5, CHEK1, PRSS23, LIMS2, OXCT1, AQP10, PINK1, GHR, SLC7A1, ANXA6, TM2D1, ISL1, KEL, BTG2, UST, BGN, FGFR3, SPRYD3, SH3GL3, CDR2L, C1orf94, SLC2A12, NODAL, MEIS2, DDX21, CKMT2, CCN1

Column: 41467_2017_1193_MOESM8_ESM.xlsx-T2-T3-Unnamed_24
Caption: all the predicted logics during the three stages of the CM differentiation (Supplementary Data **5**)  Supplementary Data 5
Genes (29): SLC29A1, EPHA4, CDK6, EXOSC3, GNA14, CDS1, LRP8, ARID3A, PLOD2, ETFDH, BIN1, DRD4, NFIB, BMP4, FSCN1, HRC, ATP2A2, FOS, ATP1B1, OVOL2, LYN, CREG1, GAD1, VWF, RCOR3, LDB2, MICAL2, SCHIP1, HOXD1

Column: 41467_2017_1193_MOESM8_ESM.xlsx-T2-T3-Unnamed_25
Caption: all the predicted logics during the three stages of the CM differentiation (Supplementary Data **5**)  Supplementary Data 5
Genes (27): LAMA4, NOAZFP, ENC1, TTF2, MYH7B, BAIAP2L1, PRICKLE2, TM4SF1, HMGB3, CKMT1B, CYB5D1, ACO2, FBXO32, DHX33, NODAL, CRYAB, POLR3GL, EPB41L3, CNTNAP2, PHLDB2, C1QBP, HDAC1, RIPPLY3, SLC7A7, NIPSNAP2, IFITM1, ARHGEF3

Column: 41467_2017_1193_MOESM8_ESM.xlsx-T2-T3-Unnamed_26
Caption: all the predicted logics during the three stages of the CM differentiation (Supplementary Data **5**)  Supplementary Data 5
Genes (28): CCDC3, TPM1, ST3GAL1, JAZF1, GATA5, SYT4, HEG1, PAM, DAB2, IL6, NDUFB3, ELAPOR2, LHFPL6, NOTCH1, CORO6, SOX8, PTGR3, FIRRM, PLN, DES, SCHIP1, RASD1, LRP8, DCP2, PRKAR1B, PKP2, NKIRAS1, FGF2

Column: 41467_2017_1193_MOESM8_ESM.xlsx-T2-T3-Unnamed_27
Caption: all the predicted logics during the three stages of the CM differentiation (Supplementary Data **5**)  Supplementary Data 5
Genes (26): APOA2, CDH2, NKX2-5, HBEGF, MYBPHL, SLC7A5, PIMREG, RAB3B, TANC1, PCDH19, RAB38, XPO4, NKD1, TTYH1, RAB9B, ATP5PF, DKK1, PPFIA4, LRRC32, NKD2, FBXO28, FOXD1, RYR2, LGALS3BP, BPNT2, H2BC21

Column: 41467_2017_1193_MOESM8_ESM.xlsx-T2-T3-Unnamed_28
Caption: all the predicted logics during the three stages of the CM differentiation (Supplementary Data **5**)  Supplementary Data 5
Genes (25): RRAS, SOX8, CLIC5, IDH2, MCEE, TSPAN6, SLC16A9, CHN2, BMPR2, CDH3, PODXL, ISOC1, PAQR8, KRT8, ASPM, FEZ1, FHOD3, MSX2, IL17D, ASXL1, RNF150, SOCS2, TMEM123, MYH7, VIM

Column: 41467_2017_1193_MOESM8_ESM.xlsx-T2-T3-Unnamed_29
Caption: all the predicted logics during the three stages of the CM differentiation (Supplementary Data **5**)  Supplementary Data 5
Genes (25): H4C12, NEBL, CDK6, GATA5, PDLIM5, RSPO3, COX6A2, DSG2, HACD1, HAGH, CYB5R3, ARL6IP5, SLN, CCND2, RAB38, SERTAD2, CYYR1, PRKAG2, MMP15, COL4A1, FTH1, NDUFB3, TMEM178A, VRTN, PTPRF

Column: 41467_2017_1193_MOESM8_ESM.xlsx-T2-T3-Unnamed_30
Caption: all the predicted logics during the three stages of the CM differentiation (Supplementary Data **5**)  Supplementary Data 5
Genes (24): ATP1A2, ASNS, IER3, HOXB5, GHR, MYOM2, NUSAP1, PKP2, CDH3, SLN, FABP3, LSMEM2, DUSP6, PHLDB2, ADPRHL1, S100A6, PRIM1, FGF9, XPO4, IDH3A, KLHDC8B, GBE1, PCSK5, PRSS23

Column: 41467_2017_1193_MOESM8_ESM.xlsx-T2-T3-Unnamed_31
Caption: all the predicted logics during the three stages of the CM differentiation (Supplementary Data **5**)  Supplementary Data 5
Genes (24): COL4A5, PRKD1, DAB2, YPEL5, GABRP, HOXB8, BNC2, SMYD1, MEIS1, PFKFB4, CHD9, H2AC18, DPY19L1, EPSTI1, TSPAN32, SNCAIP, A4GALT, TMEM71, FOSB, FXYD6, PLAU, ATP5MC1, MDH1, NMI

Column: 41467_2017_1193_MOESM8_ESM.xlsx-T2-T3-Unnamed_32
Caption: all the predicted logics during the three stages of the CM differentiation (Supplementary Data **5**)  Supplementary Data 5
Genes (23): HAND2, DNAJB9, EPSTI1, ANKRD1, GRAMD1A, TP53INP2, ADAMTS19, TSPAN6, PLAAT1, AXIN2, SLC25A19, LEF1, COMMD3, FOXA1, PPP1R1A, SLMAP, PCSK5, DYNC1I1, ACSL1, APOA1, DUSP3, SH3PXD2A, NHERF1

Column: 41467_2017_1193_MOESM8_ESM.xlsx-T2-T3-Unnamed_33
Caption: all the predicted logics during the three stages of the CM differentiation (Supplementary Data **5**)  Supplementary Data 5
Genes (21): FRMD5, DAZAP2, LIX1, CEBPZ, COL1A2, MYL3, SSPN, MYL4, ZNF641, STK26, TGFB1I1, ANXA6, RRAD, CBX6, COL13A1, MYOZ2, DNAJB9, PEBP1, PDLIM5, CDC42EP5, ATP7B

Column: 41467_2017_1193_MOESM8_ESM.xlsx-T2-T3-Unnamed_34
Caption: all the predicted logics during the three stages of the CM differentiation (Supplementary Data **5**)  Supplementary Data 5
Genes (19): WNT5A, MAN1C1, FREM1, SRL, TNNT2, AFAP1L2, MFAP4, ATP5PF, MYCN, TMEM106C, TMEM185A, TIMP3, CDX2, GSTO1, SDHA, ALG6, GABRP, MYOZ2, STK39

Column: 41467_2017_1193_MOESM8_ESM.xlsx-T2-T3-Unnamed_35
Caption: all the predicted logics during the three stages of the CM differentiation (Supplementary Data **5**)  Supplementary Data 5
Genes (19): HAS2, HOXB7, SP5, BOP1, POPDC3, ETFDH, IDH3A, BTG2, BMP2, CACNA1C, IRX4, FLNC, ACTA2, ADAMTS19, NSG1, STAT4, PRADC1, LMNA, GBE1

Column: 41467_2017_1193_MOESM8_ESM.xlsx-T2-T3-Unnamed_36
Caption: all the predicted logics during the three stages of the CM differentiation (Supplementary Data **5**)  Supplementary Data 5
Genes (16): FBN2, NCOA4, PLAGL1, CACNA1C, THBS1, C1orf53, NHERF1, SH3PXD2A, GABARAPL2, PYCARD, TMEM98, KEL, PLEKHA7, ENO3, PODXL, PGAM2

Column: 41467_2017_1193_MOESM8_ESM.xlsx-T2-T3-Unnamed_37
Caption: all the predicted logics during the three stages of the CM differentiation (Supplementary Data **5**)  Supplementary Data 5
Genes (18): SNTA1, SLIT3, PRNP, TYRP1, MB, PCDH20, ZNF641, ACO2, TNNT2, PDGFRA, CAV2, VEGFC, EPB41L5, MIMS2, AK1, NKX2-5, CARD11, CHST9

Column: 41467_2017_1193_MOESM8_ESM.xlsx-T2-T3-Unnamed_38
Caption: all the predicted logics during the three stages of the CM differentiation (Supplementary Data **5**)  Supplementary Data 5
Genes (16): CD248, RAB9B, EEF1A2, IGF2, MBNL2, GATA4, MYH7, PRPS2, ID2, TSPAN9, UBE2J1, ATP1A2, EFNB1, CA2, ITGAV, RERG

Column: 41467_2017_1193_MOESM8_ESM.xlsx-T2-T3-Unnamed_39
Caption: all the predicted logics during the three stages of the CM differentiation (Supplementary Data **5**)  Supplementary Data 5
Genes (16): WASHC3, BNC2, HOXB7, NREP, RBM24, HOXD1, CNIH4, FAM89B, CYP27A1, NRP1, APCDD1, EOMES, PCDH17, VASH1, PALLD, MFN2

Column: 41467_2017_1193_MOESM8_ESM.xlsx-T2-T3-Unnamed_40
Caption: all the predicted logics during the three stages of the CM differentiation (Supplementary Data **5**)  Supplementary Data 5
Genes (16): DYRK4, TNFAIP3, ARL2BP, WNT5A, YPEL2, C5, NCOA4, ISOC1, MIMS2, MELK, PROS1, CRABP2, FOXF1, RBM38, SLC39A1, PPP1R14C

Column: 41467_2017_1193_MOESM8_ESM.xlsx-T2-T3-Unnamed_41
Caption: all the predicted logics during the three stages of the CM differentiation (Supplementary Data **5**)  Supplementary Data 5
Genes (16): MATN2, REEP1, TMEM263, MGST2, TCEA3, AURKB, SORBS2, MOAP1, DGKI, NPPB, TESC, AFAP1L2, TMEM51, PCDH19, ANKMY2, CPS1

Column: 41467_2017_1193_MOESM8_ESM.xlsx-T2-T3-Unnamed_42
Caption: all the predicted logics during the three stages of the CM differentiation (Supplementary Data **5**)  Supplementary Data 5
Genes (15): SMAD6, SH3RF2, TSLIG3A, PCDH20, S100A16, DGKI, RGS5, LRRC49, COL1A1, PLEKHA6, SPON1, SLCO2A1, PPP1R13B, ZNF503, CPVL

Column: 41467_2017_1193_MOESM8_ESM.xlsx-T2-T3-Unnamed_43
Caption: all the predicted logics during the three stages of the CM differentiation (Supplementary Data **5**)  Supplementary Data 5
Genes (13): GAS1, MESP1, CDR2L, MACROH2A2, COL2A1, FSD2, TNFAIP3, IRX3, STAT3, YPEL2, DAZAP2, HAGH, EPHA4

Column: 41467_2017_1193_MOESM8_ESM.xlsx-T2-T3-Unnamed_44
Caption: all the predicted logics during the three stages of the CM differentiation (Supplementary Data **5**)  Supplementary Data 5
Genes (14): RGS4, BAG3, MCOLN3, PMP22, CD99L2, FRMD5, HTRA1, CTSL, PAM, SMAD3, EFEMP2, MTHFD1, HES4, IDH3A

Column: 41467_2017_1193_MOESM8_ESM.xlsx-T2-T3-Unnamed_45
Caption: all the predicted logics during the three stages of the CM differentiation (Supplementary Data **5**)  Supplementary Data 5
Genes (14): BGN, NRP1, CDH2, CTSB, CCL2, CEBPD, SOD3, SMAD3, EDNRA, RPS7, TNNC1, PITX2, SSH2, FOXC1

Column: 41467_2017_1193_MOESM8_ESM.xlsx-T2-T3-Unnamed_46
Caption: all the predicted logics during the three stages of the CM differentiation (Supplementary Data **5**)  Supplementary Data 5
Genes (13): C1GALT1, TBX3, TMEM71, RDH10, TBX2, TRIM55, MYH6, TGFBI, COL13A1, STMN2, VEGFC, SPON1, MRPL34

Column: 41467_2017_1193_MOESM8_ESM.xlsx-T2-T3-Unnamed_47
Caption: all the predicted logics during the three stages of the CM differentiation (Supplementary Data **5**)  Supplementary Data 5
Genes (12): ADAMTS19, PITX2, ENO3, POLE2, CENPF, ANTXR2, SH3RF2, GPRC5C, CKM, COL5A1, PPIC, LHX2

Column: 41467_2017_1193_MOESM8_ESM.xlsx-T2-T3-Unnamed_48
Caption: all the predicted logics during the three stages of the CM differentiation (Supplementary Data **5**)  Supplementary Data 5
Genes (10): ADCY6, HTRA1, HES4, CD58, COA7, FNDC5, KIFAP3, EFNA1, MXD4, OSR1

Column: 41467_2017_1193_MOESM8_ESM.xlsx-T2-T3-Unnamed_49
Caption: all the predicted logics during the three stages of the CM differentiation (Supplementary Data **5**)  Supplementary Data 5
Genes (10): BAMBI, ADAMTS9, SLC2A3, FLRT3, ANKMY2, FHL2, LYL1, SLIT3, NOPCHAP1, CPE

Column: 41467_2017_1193_MOESM8_ESM.xlsx-T2-T3-Unnamed_50
Caption: all the predicted logics during the three stages of the CM differentiation (Supplementary Data **5**)  Supplementary Data 5
Genes (9): PPP3CC, RRAD, CCKBR, PRPH, HOXC8, DEPDC1B, TBX2, ACTA1, EPB41L3

Column: 41467_2017_1193_MOESM8_ESM.xlsx-T2-T3-Unnamed_51
Caption: all the predicted logics during the three stages of the CM differentiation (Supplementary Data **5**)  Supplementary Data 5
Genes (9): DERA, SMPX, MYRF, LRRN3, GP1BB, OSR1, HMGB3, ROR2, PEA15

Column: 41467_2017_1193_MOESM8_ESM.xlsx-T2-T3-Unnamed_52
Caption: all the predicted logics during the three stages of the CM differentiation (Supplementary Data **5**)  Supplementary Data 5
Genes (7): CRIP1, RFWD3, COL6A3, NPY, RAMP1, RNF150, TBX3

Column: 41467_2017_1193_MOESM8_ESM.xlsx-T2-T3-Unnamed_53
Caption: all the predicted logics during the three stages of the CM differentiation (Supplementary Data **5**)  Supplementary Data 5
Genes (8): RAI1, FNDC5, FBLN1, BAMBI, NPPB, PPM1H, LYL1, H2BC12

Column: 41467_2017_1193_MOESM8_ESM.xlsx-T2-T3-Unnamed_54
Caption: all the predicted logics during the three stages of the CM differentiation (Supplementary Data **5**)  Supplementary Data 5
Genes (8): LRRN3, NUP205, TEK, MYL7, EFNA1, COL6A3, TGFBR3, PRADC1

Column: 41467_2017_1193_MOESM8_ESM.xlsx-T2-T3-Unnamed_55
Caption: all the predicted logics during the three stages of the CM differentiation (Supplementary Data **5**)  Supplementary Data 5
Genes (7): HAPLN1, RAI1, CCDC3, LIPG, SINHCAF, ADAMTS1, ATP6V1G2

Column: 41467_2017_1193_MOESM8_ESM.xlsx-T2-T3-Unnamed_56
Caption: all the predicted logics during the three stages of the CM differentiation (Supplementary Data **5**)  Supplementary Data 5
Genes (7): COLEC12, PAPPA, TACC1, PPP1R3C, TFAP2C, ADAMTS9, TENT5C

Column: 41467_2017_1193_MOESM8_ESM.xlsx-T2-T3-Unnamed_57
Caption: all the predicted logics during the three stages of the CM differentiation (Supplementary Data **5**)  Supplementary Data 5
Genes (7): ANGPTL2, FLRT3, GBP2, PCOLCE2, ZNF467, MB, TNNC1

Column: 41467_2017_1193_MOESM8_ESM.xlsx-T2-T3-Unnamed_58
Caption: all the predicted logics during the three stages of the CM differentiation (Supplementary Data **5**)  Supplementary Data 5
Genes (6): TGFBI, B2M, PAPPA, HEY1, TBC1D9, TMEM97

Column: 41467_2017_1193_MOESM8_ESM.xlsx-T2-T3-Unnamed_59
Caption: all the predicted logics during the three stages of the CM differentiation (Supplementary Data **5**)  Supplementary Data 5
Genes (6): SLC16A3, EFNB2, CORIN, MAB21L2, WIPI1, CDCA7

Column: 41467_2017_1193_MOESM8_ESM.xlsx-T2-T3-Unnamed_60
Caption: all the predicted logics during the three stages of the CM differentiation (Supplementary Data **5**)  Supplementary Data 5
Genes (6): MTSS1, GUCY1A1, ANGPTL2, NKD2, TIMP1, ROR2

Column: 41467_2017_1193_MOESM8_ESM.xlsx-T2-T3-Unnamed_61
Caption: all the predicted logics during the three stages of the CM differentiation (Supplementary Data **5**)  Supplementary Data 5
Genes (6): KNTC1, FRMD3, RNF103, EFNB3, MAB21L2, ACKR3

Column: 41467_2017_1193_MOESM8_ESM.xlsx-T2-T3-Unnamed_62
Caption: all the predicted logics during the three stages of the CM differentiation (Supplementary Data **5**)  Supplementary Data 5
Genes (6): ELAPOR2, ITGAV, TGFBR3, EPAS1, PTTG1, HOXB2

Column: 41467_2017_1193_MOESM8_ESM.xlsx-T2-T3-Unnamed_63
Caption: all the predicted logics during the three stages of the CM differentiation (Supplementary Data **5**)  Supplementary Data 5
Genes (5): SMARCD3, FLRT2, COL5A1, ANAPC13, PAICS

Column: 41467_2017_1193_MOESM8_ESM.xlsx-T2-T3-Unnamed_64
Caption: all the predicted logics during the three stages of the CM differentiation (Supplementary Data **5**)  Supplementary Data 5
Genes (6): ANGPT2, IDH1, SLC40A1, PWWP3B, RGS4, ARHGDIB

Column: 41467_2017_1193_MOESM8_ESM.xlsx-T2-T3-Unnamed_65
Caption: all the predicted logics during the three stages of the CM differentiation (Supplementary Data **5**)  Supplementary Data 5
Genes (6): MSRB3, IGFBP3, GATA5, MYOM2, STIL, TMEM88

Column: 41467_2017_1193_MOESM8_ESM.xlsx-T2-T3-Unnamed_66
Caption: all the predicted logics during the three stages of the CM differentiation (Supplementary Data **5**)  Supplementary Data 5
Genes (5): MASP1, ADGRA2, GUCY1A1, DCN, SUPT16H

Column: 41467_2017_1193_MOESM8_ESM.xlsx-T2-T3-Unnamed_67
Caption: all the predicted logics during the three stages of the CM differentiation (Supplementary Data **5**)  Supplementary Data 5
Genes (5): ARHGDIB, ACKR3, DYNC1I1, ADAMTSL2, CHD7

Column: 41467_2017_1193_MOESM8_ESM.xlsx-T2-T3-Unnamed_68
Caption: all the predicted logics during the three stages of the CM differentiation (Supplementary Data **5**)  Supplementary Data 5
Genes (5): PPFIBP2, DLK1, HMGCR, RGL1, NETO2

Column: 41467_2017_1193_MOESM8_ESM.xlsx-T2-T3-Unnamed_69
Caption: all the predicted logics during the three stages of the CM differentiation (Supplementary Data **5**)  Supplementary Data 5
Genes (5): FRZB, PPP1R13B, CUEDC1, PELI1, EFEMP2

Column: 41467_2017_1193_MOESM8_ESM.xlsx-T2-T3-Unnamed_70
Caption: all the predicted logics during the three stages of the CM differentiation (Supplementary Data **5**)  Supplementary Data 5
Genes (5): SNAP91, RHOBTB3, GUCY1A1, HEG1, EML4

Column: 41467_2017_1193_MOESM8_ESM.xlsx-T2-T3-Unnamed_71
Caption: all the predicted logics during the three stages of the CM differentiation (Supplementary Data **5**)  Supplementary Data 5
Genes (5): CSRP3, SLC2A1, RGL1, TMEM88, LRFN5

Column: 41467_2017_1193_MOESM8_ESM.xlsx-T2-T3-Unnamed_72
Caption: all the predicted logics during the three stages of the CM differentiation (Supplementary Data **5**)  Supplementary Data 5
Genes (5): PITX1, RIPPLY3, PPP1R14C, COBLL1, TPST1

Column: 41467_2017_1193_MOESM8_ESM.xlsx-T2-T3-Unnamed_73
Caption: all the predicted logics during the three stages of the CM differentiation (Supplementary Data **5**)  Supplementary Data 5
Genes (5): HAND1, FBN2, PTHLH, TMOD1, ANKMY2

Column: 41467_2017_1193_MOESM8_ESM.xlsx-T3-T4-Target_genes
Caption: all the predicted logics during the three stages of the CM differentiation (Supplementary Data **5**)  Supplementary Data 5
Genes (91): SALL4, SOX2, VRTN, LRRC17, VGF, RAB31, MYO10, PIPOX, GPM6B, MYL2, PLA2G3, NFE2L3, THY1, ALPL, KCNK12, CKMT2, SCNN1A, MYBPHL, CGN, SLC27A2, C6orf136, PMEL, HAND1, MESP1, HAND2, PPAT, COL13A1, CHST4, LRIG1, FBXO28, EPHA1, VSNL1, PNCK, COX7B, GMDS, DIAPH2, CTSC, IGFBP2, SERPINE1, POU5F1, SCG5, ATP1B4, NPAS1, APOA2, IMPA2, PELI1, KIF1A, PMAIP1, MAL2, CASQ2, AXIN2, DPPA4, ZIC2, NMU, DUSP16, SEPHS1, UCHL1, GAL, BMP4, CARD11, CD99L2, RRAS2, NOCT, GRTP1, MEF2C, KIF15, DTNA, GATA4, GJA1, SLC39A14, THBS2, GADD45A, COBL, CDC50B, DENND11, JARID2, SLC30A3, USP44, SEMG1, ZFP42, FRAT2, MYBPC3, HLA-DOA, ENO1, GRPR, CHN2, PDZD4, PELI2, ATP2B4, CLDN7, NKX2-5

Column: 41467_2017_1193_MOESM8_ESM.xlsx-T3-T4-Unnamed_7
Caption: all the predicted logics during the three stages of the CM differentiation (Supplementary Data **5**)  Supplementary Data 5
Genes (86): CNMD, FAM107B, HAND1, SCGB3A2, SOX13, CYP26A1, GABRB3, TMEM178A, DUSP16, PFAS, SHMT2, MMP1, GLS, SLC7A7, AUTS2, CAMKV, COBL, KNTC1, MYOZ2, LRP8, PLOD2, COQ3, KCNG3, TLCD1, CHN2, PHC1, DHCR24, ZIC2, ALPL, FREM2, PNCK, SLC27A2, HSPB7, PTPRZ1, HSPA2, LIN28B, BTG2, NRIP3, NPNT, VCAM1, GBE1, DNAJA4, CKMT1B, COL13A1, PELI2, PRDM14, HTATIP2, CKMT1A, ENO2, MYO10, CDS1, RFWD3, FGF12, PTBP1, TSPAN6, HEATR1, GPX3, RND2, CEBPZ, PDLIM7, NPTX2, AARS1, LIPG, JUN, TRIM71, THBS2, COMMD3, MAP7, CCM2L, SYT11, COX14, THY1, CD9, RGS17, TLCD3B, SCG5, CORO6, PGM2L1, LRRC17, MARVELD3, SOCS2, AASS, RANBP1, NFE2L3, KCNK12, SLC1A5

Column: 41467_2017_1193_MOESM8_ESM.xlsx-T3-T4-Unnamed_8
Caption: all the predicted logics during the three stages of the CM differentiation (Supplementary Data **5**)  Supplementary Data 5
Genes (83): MSRB2, SF3A3, NDN, DUSP16, LSMEM2, KLF9, PDGFRB, CLDN10, GNPDA1, H2BC12, FGF9, HMGCR, GNG11, GBE1, NODAL, ITGA10, DNMT3B, CDCA7L, PTMA, GADD45A, MSX2, IL1B, PPM1H, CRABP1, NRIP3, TKT, OIP5, COL4A1, TAP1, OCIAD2, CDC50B, IQGAP2, GPC4, KCNK12, CLIC5, CLDN6, MYOZ3, GRPR, BMP5, GLS, ARID3B, CDC20, NMU, TMEM176B, MID1IP1, FIRRM, LAMP5, C6orf136, CEBPZ, CKMT1B, SNCA, HOXC8, LRIG1, CORO6, NMI, CNFN, ADM, RAB8B, ACACB, PLK4, ACTN3, GPX3, PIPOX, GULP1, TLCD3B, ITGA11, FHL1, CHST6, RARRES2, MYBPHL, CNIH4, OSBPL10, FJX1, SH3PXD2A, TNFRSF11B, SLC29A1, JADE1, SHMT2, COL9A2, HESX1, STK26, CDCA5, EML4

Column: 41467_2017_1193_MOESM8_ESM.xlsx-T3-T4-Unnamed_9
Caption: all the predicted logics during the three stages of the CM differentiation (Supplementary Data **5**)  Supplementary Data 5
Genes (73): EFHD1, NREP, SIX4, FYCO1, CYP2S1, PDLIM5, ZNF721, SOX21, SDHA, PTGS2, H2AC6, SLC1A3, SOX3, SLIT3, SFRP2, PFAS, SLC35F2, NPPA, MYOM1, SYT11, SLC7A3, CD9, JAZF1, PTTG1, ISOC1, SHMT2, RSPO2, ACTN2, TFAP2C, HSD17B8, PINK1, MID1IP1, SLC25A12, VWF, OVOL2, LHFPL6, CYB5D1, GUCA1A, PLAT, CHEK1, PTBP1, GPT2, BMP4, PDZD4, HLA-A, MYOM2, EML4, CCM2L, TNFRSF12A, EPDR1, CHST6, MARCKSL1, INHBE, PPAT, DCP2, SPP1, IFITM1, CXCL6, TNNI3K, MTA3, MAD2L2, CRABP1, INAVA, PDHA1, SCG3, MFN2, CLDN10, CYB5R1, UGP2, COL5A2, CDCA7, MATK, COMMD3
